Gene lists read by software from the paper's tables and supplementary files (Rummagene). Names were converted to human gene symbols, whatever the organism studied; row order is not kept.

Genes (13): ADGRF3, ADGRV1, ADORA1, BRS3, DRD1, GIPR, GRM1, MEP1B, MUC13, OPRK1, OXTR, SCTR, SSTR2
Column: v1.xml-Table_1-Unnamed_0; v1.xml-Table_2-Unnamed_0

Paper: PMC4096580
